Paper: PMC13565116
Gene lists read by software from the paper's tables and supplementary files (Rummagene). Names were converted to human gene symbols, whatever the organism studied; row order is not kept.

Column: v1.xml-Table_A1-Gene
Genes (7): CCL2, GDNF, TCEAL1, CCL20, GAPDH, CXCL8, IL6

Column: v1.xml-Table_A2-Genes
Genes (29): EIF2AK1, HHIP, OAS2, RNF17, PAPLN, MCM3AP, HAS1, SYT1, USP18, SLC15A3, CCDC148, CDH16, ISG20, SERPING1, IL17B, TNFAIP6, S100A4, ALDH1A1, ENPEP, IFI44, MX1, RARRES2, FZD3, SOD3, IFI44L, CLYBL, HOGA1, NAPSA, LAMA1
